Paper: PMC9482638 (part 1 of 3)
Source: Rummagene, which extracts columns of genes from supplementary tables. Genes are given as human symbols even where the study used another organism, and not in the table's order.

Column: 41467_2022_33142_MOESM3_ESM.xlsx-Fig_2b-Figure_2b
Genes (1644): SLC25A6, CSNK1A1, CNOT10, CAST, CISD2, SLC25A24, PPP2R1A, ATP5F1C, SNRPD3, STOML2, TMEM43, AGK, EIF3D, NAPG, CD74, ATP5F1A, TBC1D4, STXBP2, EEF1A2, RBBP7, CNP, ARMC8, PDXDC1, SMCHD1, CNOT7, GTPBP1, SBF1, SLC38A5, PSMB4, TAF10, CPSF1, ACTL6A, USO1, SRM, NDRG1, MTOR, GNB1, MAT2A, ZNF687, NAP1L4, LBR, STAT2, MYO1E, FASTKD4, PRKD2, SNRPA1, CAP1, BNIP2, RAB11FIP1, HNRNPH2, ATP6V1E1, DSP, AARSD1, TRIM25, RPRD1B, TAMM41, GALK1, GPRIN3, KRAS, VPS33A, PAXBP1, RPL23A, ABHD3, NELFB, SH3GL1, SLC25A20, GNPDA1, DECR1, ARPC3, PRKACG, PPIB, TPRN, VPS35, RUVBL2, COQ5, CLTC, STK4, RPL15, PSMA5, ARFGEF1, PFKM, STK26, XAB2, SLC4A7, ATP6V0D1, PRPF31, EIF3J, AAR2, BMP2K, RFC4, RAP1B, NPC1, CDK11A, MFF, EML4, SLC25A13, KIAA1217, RPS7, PCF11, AIP, STING1, MAP4K2, RPS25, HNRNPL, SEC61A1, COPB1, KDM1A, TRAPPC9, HP1BP3, PLS3, APPL1, EMC2, NUP214, PPP1R21, HNRNPK, GFOD1, NOP56, TXNL1, RPS6, HSDL1, RAB2A, EIF4E, MTA2, FUBP3, RPA2, GEMIN5, INSR, TRAPPC11, MRPL15, LRWD1, XRCC5, PGRMC2, MTFP1, RPS16, DCXR, PPP1CA, WDR36, GART, AUP1, DPM1, CNOT1, RTCB, EIF2B3, HAT1, ANP32A, PRDX1, SQSTM1, AP2A1, YTHDF2, ADSL, MRPS34, TBK1, OSBPL11, EXOSC6, PRKAR2A, TBC1D15, DNAJA2, DBT, CUL1, PDHB, SNX2, ZDHHC5, CCT2, ARPC1B, SIGLEC7, EXOC1, NCAPD2, RPL7A, PSMD3, RPS2, CDC42EP1, HGS, CLEC16A, PELO, RNF113A, DUSP12, HNRNPU, DAG1, RRAGA, PIP4K2C, VPS51, PSMD12, RPL21, DDX19A, EIF3B, SEC11A, SF3B1, ATP5PB, CHMP6, KPNB1, MRPS7, KIF5B, PA2G4, OSTC, CSE1L, ARCN1, EEF1G, SLC25A1, RPS6KA1, DOCK4, TFIP11, MCCC2, PSMA4, MLEC, SLC35E1, LSG1, WDR77, RAB7A, PRRC1, UTP15, SCYL2, MARK2, RPL9, ACADVL, COPZ1, UBXN4, CGAS, NOP2, AP3D1, SRP54, LNPEP, COXFA4, YWHAE, PML, CAPRIN1, CSTF1, ZC3HAV1, PSME1, XRN1, AARS1, CDK2, ADD2, TRADD, PELP1, TRAPPC3, CTSB, EDC4, CKAP5, TMCC3, BCCIP, NDUFA10, VDAC2, NUP62, EPB41L2, ARF1, RO60, CCNT1, CASK, RUNX1, GRPEL1, RPL22, RBM14, DYNC1H1, YWHAB, CPEB4, BOP1, NUP205, RPL35A, EIF4A1, WDR82, SLC25A3, PRPF8, CRNKL1, ORMDL2, RASAL3, EEF2, FAM91A1, TRABD, SLC7A5, ITSN2, PCBP1, DNAJA1, DVL1, CALR, CYBA, EPRS1, STXBP3, RARS1, ARHGEF7, USP9X, PDIA3, SELPLG, CYFIP1, TOMM40, ELMO1, RPL28, TMPO, MTPAP, GBE1, PFDN2, TMEM51, GORASP2, AKAP8L, TRIO, DNAJB11, TLN2, CDK5, POLR2E, LYPLAL1, TAF5, FAM120A, GMPS, NDUFA13, RPS27, H3C15, MAVS, EFTUD2, H2BC13, MYH14, STX12, DDX46, PHB2, LRRC59, NUP54, TLE3, VPS52, NDUFS2, ACO2, KHSRP, COPS4, MTHFD1, PDK3, YBX3, FUBP1, LRRC47, TWF2, SMAP2, EEF1B2, ECI1, SNX18, UNC45A, POLR1E, ALDOA, EIF3I, TKT, ACOT8, SFXN4, RBM10, BSG, IGF1R, ASCC3, IST1, SLC1A5, CNNM4, LTN1, DOCK10, EIF4B, OAS2, RPL26, CHP1, LIN7C, ATP1A1, HSDL2, CLIC1, EDC3, LMNB2, RPP40, NOL11, TMT1A, PALD1, CASP3, TAP1, EIF3H, POLR1C, MYO6, MADD, RAB10, PSPC1, RPL32, SMARCA2, SYNCRIP, COG1, SEL1L, ARPC4, CDK6, CDC73, DNMT1, BTF3L4, SHANK2, CANX, IQGAP2, SAMM50, PFDN5, FCHO2, EIF3L, SNAP23, KIDINS220, FUS, PPP6C, DNAJC13, SLC25A25, STX10, DARS1, KIF2A, COPS6, RALA, ACAP2, SNX1, RBM25, NEK7, SFXN3, OSGEP, RBM17, CORO7, ADD1, P4HB, PHACTR4, SEC22B, PABPN1, LYN, CHAMP1, SEC11C, SART1, EIF2S3, POP1, NIBAN1, SKIC2, IPO7, EXOSC1, PRPS1, COBLL1, RAB33A, U2AF1, ASPSCR1, IPO8, RPL27, ATG3, NAGLU, IDH2, ANXA6, RABGAP1L, PUS7, ANKS1A, PSMD10, CNNM3, AKAP1, CSNK2A1, CAPZA2, AFG3L2, TSNAX, FLOT1, NCKAP1, ABCC1, INTS7, AHCY, PARP1, VPS13C, SLC25A26, POLR1A, DCTN1, PLEKHO2, SNRPB2, DNAJB2, PLEKHN1, ALG5, RANBP2, DHX15, NUP98, ABCF2, TMEM126A, RPTOR, ACTR1A, SPAG9, SKIC3, RPLP2, LMNA, PRPF3, PRRC2A, EXOSC2, STRAP, LRPPRC, EXOC2, TUBA1C, SF3B2, DERL1, DCP1A, AP1M1, PTBP1, HSPH1, SEC31A, AGFG1, PES1, TOR1AIP1, LAT2, STX5, ITGAV, ZC3H18, PGAM1, WASF2, RHOT2, LDHA, HPDL, TUBG1, DNAJC11, GANAB, CCZ1, MSTO1, ECH1, TIMM23, RPL4, GCDH, TARS1, XPO1, HYOU1, CLINT1, DNM2, LASP1, TOX4, IQGAP1, EIF3C, P2RX7, PTPN1, DDX5, PPM1A, RICTOR, STAM, CLPTM1L, NOL6, CPSF7, TRAPPC4, STAT1, DAZAP1, LSM12, SNRNP40, BCAP31, ARF4, SEC23IP, GAB1, PSMC4, PSMA1, DOCK7, OSBP, PTPN11, FDXR, ANKHD1, APRT, MRPL47, NUDT21, NHERF1, NAMPT, SUGT1, RPS8, PRKACA, SLC3A2, UBA1, PRPF4, COPS8, HNRNPF, EXOSC5, SSR1, GFM1, COPG1, CSRP1, EEF1D, DRG1, PACS1, NCKAP1L, CAND1, WDR5, FAR1, DNAJB1, TRAPPC1, RCC2, TANC1, HEATR5B, YARS1, HDAC1, GOPC, LARP4, SCAMP1, EIF2B1, NUP210, SCYL3, PSMC1, SIN3A, SLC30A6, CDC42, EWSR1, GLUD1, EIF3K, HSD17B4, NADK, RPL10A, SDC1, MEF2D, RHEB, MRPL3, U2SURP, RAB35, LMNB1, SNRPA, LSP1, PSMD14, DHX29, KPNA2, COG3, CMPK1, AIMP2, TSN, EXOC8, CLNS1A, SMC4, PKM, SLC25A46, NUDC, NUFIP2, L2HGDH, DDX18, RPS11, PFKL, PSMD11, OGDH, ARFGAP2, LARP1, UGGT1, KEAP1, GLO1, ADAR, H1-2, TAF4, EIF3G, PDIA6, NACA, HSPA5, SEC23B, HCFC1, PLOD3, ISOC2, YWHAQ, HSP90AB1, PRKDC, FAF2, GLT8D1, FH, HSPA4, ALG1, DNAJB6, CCT5, EIF2B4, SF3B4, RPL34, TRAF3IP3, GTF3C1, PGD, SCAMP2, HNRNPD, NSF, FBL, FTH1, CYFIP2, RFC5, PRKAA1, GRWD1, MATR3, ZW10, RPL18, TUBA4A, CAD, TMEM160, CFL1, DDX42, PACSIN2, PSMD6, TRAP1, ACOT7, RPS3, TMEM109, PUS1, ADD3, TALDO1, SF3A3, PSMD13, NDUFS1, CYB5R3, PUF60, STX3, LPXN, DDX47, ATP7A, IDH1, CCT6A, STIP1, CDYL, CNDP2, TMOD3, XRCC6, BAG6, PARS2, EMG1, UBE2M, IRAK1, CZIB, ZCCHC8, RALGAPA2, SH3GLB2, EPS15L1, PSMC3, RABL6, SRRT, RPL18A, PPP1R18, RAB8A, DBNL, PSME2, PABPC4, DLAT, RALY, OLA1, RAB3GAP2, SDF2, TCERG1, STOM, CYRIB, UMPS, WIPI2, G6PD, CPSF3, EXOC5, DUT, DRG2, FARSA, SNX9, SLC25A15, POLD2, MTX2, OPA1, G3BP2, GOT2, RPL30, YKT6, PSMD2, ERLIN2, GET3, ETFB, GSPT1, DIP2B, SEC24A, HDLBP, NUP153, MTCH2, VPS53, VIM, YWHAG, PMPCB, PPIP5K2, LYZ, PPP1CB, MSN, TMX1, ARL1, NAPA, RTN4, PSMA6, RPS17, PSMB1, COMMD3, PSMC2, SFXN1, HCLS1, HNRNPH3, IGF2R, PLEC, RPL11, RPL6, CS, MDH2, CTPS1, KIF1B, LENG8, SEH1L, MAP4, VAPB, SLC25A5, VARS1, PIGT, EIF2A, NUBPL, AMPD2, RASAL1, NEO1, TRIP13, TOMM40L, MCM4, ENO1, SYNJ1, HSP90AA1, ASS1, NUP93, MRPL19, NDUFA9, CTR9, PPP1R12A, STEEP1, PPP1CC, ACAA2, AP3S1, RBMX, GCAT, U2AF2, TMEM11, EIF5B, SCAMP3, RAB5B, EXOSC10, MYL12A, CTBP1, IDH3A, STRN, ABCF1, ATP5F1B, GAPVD1, ZC3H15, RPL14, BCR, NIPSNAP1, DLST, SERBP1, NDUFS3, RAB11FIP5, DNM1L, RAB3GAP1, EHD4, PGAM5, EXOSC9, CCT7, XPO7, ATXN2L, COLGALT1, FXR1, HSP90B1, PSMD4, EIF2S1, KCNQ5, ARHGEF1, TOM1, SRSF7, SEC16A, NUDCD2, PLOD1, RPP30, RANBP9, PDCD6, NOP58, ACTR3, SUCLA2, RBM27, CLPP, AAK1, VCP, SCRIB, TSPO, FLII, SSB, PCBP2, CAMSAP1, MAPKAP1, SF3A1, IPO5, TNS3, BLVRA, VIPAS39, SNTB2, FCHO1, IMMT, AFTPH, EMD, CYC1, MTHFD1L, ETFA, CCT4, HSPD1, TXNDC5, ERAP1, CIAPIN1, AKAP13, SLC25A11, ESYT2, REPS1, PIP4K2A, SART3, BCAR1, DDX24, H2AC14, RPL23, CAPZA1, SMARCA4, TCOF1, ARAF, HSPBP1, RBBP5, RPS24, CCAR1, USP10, IGF2BP2, TBC1D5, EZR, RPL27A, EIF4G2, EXOSC8, NASP, RPL3, CSNK2A2, EEF1A1, SLC25A10, RPL12, YIF1A, PHGDH, TECR, STAT3, ITM2C, GNPAT, RPS19, USP14, SSRP1, CABLES1, TOP1, LYPLA1, CDK9, CBR1, TRRAP, TAF6L, RAB5C, SLC16A3, CTTN, SLC4A1AP, MORC2, LIMD1, MYO1C, RPS14, PSMB6, HSPA1L, ZHX2, LYPLA2, SLC4A2, STUB1, SLC30A1, SAMHD1, LARS1, SPCS2, GLS, ACLY, CAPZB, EXOC4, ANKFY1, RUVBL1, KPNA1, IGF2BP3, H2AC6, MYL6, PPP6R1, ZFYVE16, BCLAF1, CNN2, NUP50, SMC3, CPNE3, TPD52, DDX6, AHNAK, C2CD5, GPKOW, SLC25A33, POLR2B, DLG1, CCT3, MSH2, NRBP1, THRAP3, CPT1A, PDCD10, MAP2K3, SURF4, SLC12A7, PAICS, PCCA, MCM3AP, ATP5PD, PSD4, SUPT16H, RABL3, SNRPN, RPA1, MLF2, STBD1, MRPS23, RTN3, CPSF6, STRN4, TJAP1, NUBP2, MSH6, SLC16A1, RELA, HSPA1B, POLDIP3, IL6ST, ARL6IP5, LDHB, RPL5, TARS2, PRMT1, SMC2, ACOT13, CNOT12, NR3C1, PSMA3, SKIC8, CRYBB1, PTGR3, RPS15A, SF3A2, DNAJA3, EARS2, UGDH, LGMN, IFI16, IRF2BPL, ROBO1, SMARCA5, ERP44, BCKDHA, PPFIA1, AGPAT5, RPS12, VASP, AGO2, RAD50, AP2M1, RBM39, AHCYL2, SRPRB, COPS7B, VWA8, PRMT5, EMC1, PRPF6, TP53, RMDN3, TUBB, GDI2, SRP14, PEX14, PPFIBP2, FASTKD5, MCCC1, CD2AP, MAPRE2, STRIP1, SRP68, EIF3A, AKAP9, NIBAN2, RPL36AL, HAX1, GAPDH, RALBP1, RPS3A, TOLLIP, NSUN5, LANCL1, H1-0, RPL13, DENND4C, PLD3, ZNRD2, SLC1A4, COG4, KDSR, COPB2, COPA, STEAP3, RPS18, ARL2, MAEA, MAP1S, SLC27A4, VAC14, COPS3, RPL31, GNAI2, ZNF207, EHBP1L1, TRAPPC5, SLC25A40, DDB1, NF1, AGO3, GBF1, HSPA8, ARHGEF10L, SPTAN1, KPNA4, DDX1, PSMD5, RPS10, PRDX3, PTPN23, NSUN2, AP3B1, ATP2C1, TRAPPC8, GMDS, ABCE1, GPRIN1, LTF, SLC25A12, FLOT2, PEBP1, UBAP2L, RAB9A, PSMD1, CDK1, CBFB, ACBD3, SMARCD2, PIH1D1, TCP1, CCDC124, COA7, HM13, SMARCC2, MYBBP1A, WRNIP1, TMEM97, NUP88, FASN, ARHGDIA, EIF1AX, BDH1, RPL38, FIBP, THOC2, MCAM, NECAP2, ESYT1, RANGAP1, HSPB1, MVB12A, ILKAP, ATP5PO, PDS5A, CCAR2, GOLGA5, SUGP2, EPB41L1, RPS9, NOL9, SUCLG1, TRAPPC12, HNRNPA3, CORO1A, FGFR1OP2, ATP2A2, MGST1, RER1, PSMC5, HNRNPR, SPTBN1, CACYBP, DDX3X, PTPRA, PUM1, VPS29, ARPC2, TES, PPP2R2A, TBCB, POLDIP2, PGK1, TPI1, C1QBP, PFKP, CRKL, ATP6V1A, IARS1, ANAPC7, HADHB, TBC1D10B, COPG2, CSNK2B, UBA52, RBBP4, NUCLEOLIN, C2CD2L, EIF6, NPM1, GFPT1, UBR4, MCM3, AP1G1, RNMT, TFB1M, PTPN3, MPZL1, CLN6, TEX264, SNRNP200, ACSL3, RPSA, LETM1, PRDX6, KDELR1, RPL17, LLGL1, ERGIC2, CPD, SRSF3, SYNGR2, CSK, BLTP3B, IRF4, NUDT5, PCNP, ELAVL1, CDIPT, CSTF2, PCCB, PAK2, FLNA, MTDH, GTF2F2, SLC30A5, UQCRC2, MCM5, NFS1, FAM114A2, SH3PXD2B, FEN1, AP3M1, RAN, H1-10, EIF3E, TIMM50, RBFOX2, EXOSC4, NCLN, TPP1, FERMT2, ARHGEF2, SLC38A1, MAPRE1, ILF2, AHSA1, APOOL, SPCS3, PYGB, IDH3B, EXOC3, AP1B1, CSDE1, HSD17B12, CNOT11, RNF213, RPN1, NANS, FN1, RPL7, CYTH1, ATP2B1, TRAPPC10, WDR18, PIP5K1A, VBP1, MTO1, EXOSC3, GTPBP4, MTREX, OSBPL8, G3BP1, DSTN, EIF4A3, GNA13, EIF3M, PCYT1A, ABCF3, HSPE1, PSMA2, POR, SBF2, SF3B3, RPL13A, MOB4, RFC2, EIF2S2, OGA, LAS1L, PPIA, MVP, LEMD3, VDAC3, AKAP11, EFHD2, DENND4A, RRM2, RPL8, RPS20, TUBB2B, RCC1, PICALM, TARDBP, GMPPA, RPL24, ABCD3, UQCRFS1, EPS15, PSMD7, TFG, SCARB1, ARHGAP4, CC2D1A, RASA2, UPF1, RAB6A, WDR12, VAMP7, EIF3F, ATAD3B, HNRNPA1, HEATR1, PLIN3, TOMM22, NARS1, SRP72, MTAP, BICD2, HNRNPA0, CUL4A, RSL1D1, RPS23, NNT, FADS2, SND1, RPLP1, EBP, PDK1, CLPX, CHCHD3, NUP155, STAM2, TNPO1, UCK2, ITGB7, NAT10, ABCC4, PDHA1, POLR2H, HUWE1, RPL19, TAPBP, DKC1, YBX1, MCM2, BSDC1, CDKN2AIP, RAB11B, SPTLC1, KARS1, RAB21, HSD17B10, AK2, CHERP, MTM1, PCK2, SHMT2, S100A11, PTK2B, SMPD4, RAB14, BIN2, HNRNPM, VDAC1, DDX23, VPS4B, ALYREF, MYH9, GNL3, EHD1, HNRNPH1, SLK, PKP2, AP2A2, RPS5, CNOT2, PRDX4, DIMT1, HSPA9, ARFIP1, PRADC1, INTS1, ATAD3A, CDKAL1, EIF4G1, XPO5, MYO1D, PSMB3, TAF1L, PSMB5, TAGLN2, TIPRL, RAP2B, BCAS2, PDS5B, MED23, MON2, PYCR2, SMC1A, GOSR1, ACAT1, NUP188, PRDX2, TAP2, GIT1, PRKRA, HNRNPUL2, COPE, ABI1, PTPRJ, MRPL4, TPM3, TTN, DLD, PSAT1, CHMP4B, PSMC6, RPL10, PSMB2, PIK3R4, EIF4H, EXOSC7, SET, AIFM1, TRA2B, TRMT10C, VPS11, WBP11, FMNL1, PABPC1, SIRPA, TTF2, NOTCH2, HNRNPAB, MCM7, NTPCR, WIPF1, LMAN1, ALDH18A1, BABAM1, RAB18, LARP7, GATAD2B, RPN2, SLC12A2, LRBA, PRPSAP1, CPS1, PRPF19, HLA-DRB1, GCLM, PARK7, NF2, MCM6, ATP13A1, CPSF2, ACOT9, NOSIP, PRKAR1A, DECR2, HNRNPC, TRIP11, AKAP8, PPM1G, CBX3, RAB1B, ANXA2, MRPS22, RAC1, DHX9, NSFL1C, SEC24B, TUFM, FHL1, ZYX, NXF1, ATP1B3, TNPO3, STX4, KHDRBS1, RAE1, TAOK3, AIMP1, LRRC8A, TXN, GTF2I, TBL3, TLN1, TM9SF3, IARS2, XPOT, RABGAP1, TPD52L2, DIAPH1, ICAM1, ARHGAP1, GID8, TRIM28, RECQL, PSMD8, POM121C, PRKAR1B, SLC25A4, NEK9, AGTPBP1, VAPA, FASTKD1, XRN2, SRGAP2, TXNRD1, GRB2, DPYSL2, SLC25A19, PRPSAP2, AAAS, ACTR2, TFRC, DAD1, SFPQ, SNRPD2, DHCR7, OGT, H4C1, RPS4X, POLRMT, ATP6V1B2, VPS33B, LSR, ADRM1, MTHFD2, CHD4, MRPS27, ERP29, RAPGEF6, RELCH, PCMT1, RPRD2, LCP1, CCT8, TAF6, STIM1, NONO, MACROH2A1, CD2BP2, PSME3, SSR4, PPP2CA, PI4KA, FAM171B, SBDS, TIMM44, DDX49, MAP1B, UBAP2, LONP1, UTRN, CARS1, RNH1, IMPDH2, ARFGEF2, PRDX5, FARSB, AP2B1, PHB1, DDX21, MRPL38, ACACA, GTF3C4, PCNA, RPLP0, KDM3B, AP2S1, TMF1, EPB41, BUB3, STX7, USP7, PEX11B, RAB27A, HSD17B11, HNRNPUL1, TIMM21, DDOST, VPS45, DCTN2, RPL35, TTC17, UBE2O, TBL1XR1, SERPINH1, SCFD1, DVL2, TUBB4B, MYO5A, PCID2, UQCRC1, SSBP1, FOXK1, OSBPL9, DVL3, TTLL12, TMEM33, ATL3, YWHAZ, SLC25A22, RPS13, CAP2, TMX3, DDX17, MRPL1, STXBP1, NAP1L1, ABHD14B, OAS1, HACL2, LILRB4, TAF9, SLC9A9, CREG1, ARHGEF12, EEF1E1, DDX39A, SHC1, PRPF40A, DAP3, FPGS, TRUB2, ERGIC1, IKZF3, OXCT1, HADHA, BTF3, HNRNPA2B1, ILF3, PRKAG1, PSMA7, YWHAH

Column: 41467_2022_33142_MOESM3_ESM.xlsx-Fig_3a-Unnamed_4
Genes (1682): COPG1, WDR18, HSD17B12, TOR1AIP1, KDM1A, EEF1G, EIF3J, FBL, ADD2, COG4, DKC1, SERBP1, NUDT5, UPF1, RPA2, ZC3H18, ZFYVE16, RALGAPA2, DDOST, IDH2, MRPL47, RAP1B, UTP15, ITSN2, RAB10, RABGAP1, RPS19, SF3B3, RMDN3, NEO1, HNRNPK, LTF, BSG, CDK9, COPB1, RBM39, PRPF31, H1-0, FEN1, ANKFY1, PABPC1, UNC45A, XRN2, AAR2, TPM3, DHX29, TFG, NIPSNAP1, RRM2, STX5, NAT10, IGF2BP2, SEC11C, SDC1, ADAR, TEX264, KDELR1, SH3PXD2B, TMEM51, TNPO3, ZC3H15, RPL11, NOP2, XPOT, IPO8, NASP, UGDH, HCFC1, RPSA, XRN1, CREG1, PHB1, TRAPPC5, EXOSC3, TRAP1, POR, WIPI2, ITM2C, BIN2, MLEC, FASTKD4, POLR1C, PRDX3, ARHGEF12, P2RX7, CD2AP, RPS6, NUP50, DAG1, PRPF3, VPS35, RPL23A, CAPZA1, MAP4, SLC25A13, TLE3, ATP1B3, SFXN4, ERBIN, TNPO1, SLC25A3, EIF4G1, NAMPT, BUB3, NADK, CHAMP1, AP3S1, HAT1, RTCB, NDUFA9, H2AC14, RPS9, ACTR2, TBL1XR1, ZC3HAV1, SAMHD1, SLC1A5, IL6ST, PSMC1, SLC16A1, ALDH18A1, RPS15A, PABPN1, SNX1, SSBP1, CARS1, RECQL, EEF1E1, FERMT2, GBE1, LRRC8A, EPS15, CLN6, LGMN, HNRNPA2B1, SLC25A26, YTHDF2, SLC4A7, VWA8, CRYBB1, PLD3, EPB41, YWHAB, ARHGEF2, IDH3B, WDR5, DRG2, EEF2, ATP1A1, CIAPIN1, RPS3A, SYNJ1, TAF1L, PRKACA, SLK, H2BC13, RPL38, WBP11, COQ8A, DDX23, RAN, PRDX6, RAB18, PRKD2, FUBP1, VPS4B, LRWD1, CDC42, SYNCRIP, SRP72, YBX1, AFDN, CCDC124, EIF3A, SF3A2, GOSR1, AHCYL2, STX10, RPS10, CCAR1, CYBA, PFKM, PIP5K1A, MTPAP, RAB11B, STBD1, CHCHD3, PSMA4, TLN2, MTA2, CANX, CGAS, LMNB1, LAT2, SLC25A11, ATP7A, SLC25A12, DNM2, NDUFA13, RUNX1, CFL1, PHGDH, UCK2, TTLL12, MTAP, ZHX2, PSD4, CNOT7, RAB7A, CPNE3, PARK7, PSMD14, NR3C1, CUL1, MRPS22, DHX9, HDAC1, G3BP2, PMPCB, CSTF2, DLD, FASTKD1, DPYSL2, SART1, MRPS27, RALA, FAM114A2, NF2, TIPRL, HNRNPR, GLO1, RCC1, SEC31A, LRRC59, SRP14, GMPPA, TPI1, SNRPD3, AGFG1, VPS13C, TIMM23, SNRNP40, FUS, NFS1, PIP4K2A, TAF6, GLT8D1, AP1B1, RPL17, ADD1, MSN, CHERP, TAPBP, STXBP2, ATXN2L, MTCH2, ATP6V1A, YIF1A, CLINT1, PSMC6, NUP210, FMNL1, C2CD5, AKAP1, AIP, HSP90AA1, HNRNPUL1, EXOC1, SNRPB2, TMT1A, USP14, NAGLU, MTHFD1, ECH1, POP1, CD2BP2, RAPGEF6, SLC12A2, RPRD2, LYN, DHX15, CC2D1A, UBA1, APOOL, SLC9A9, AP1G1, HDLBP, SLC4A2, PCK2, TBC1D15, BMP2K, XPO1, FH, TAP2, CAP2, EIF4E, CDK2, DVL2, RPN2, DNAJC13, RPLP0, MRPL19, EIF3C, UBR4, RAP2B, RHOT2, SLC16A3, CNOT10, EIF6, AK2, RBM17, PPIB, ARFIP1, PSMB6, VPS33B, GCAT, KHSRP, NOSIP, PDCD6, GOLGA5, CNOT11, HSP90B1, RBM25, DNAJB11, LPXN, IPO5, BOP1, AUP1, ARFGAP2, RPL6, GALK1, DDX19A, NPC1, TLN1, PCF11, EMG1, CBX3, NEK7, UBA52, ARHGDIA, PLIN3, LRPPRC, SEC11A, KEAP1, RPS12, PSMD1, PCMT1, FLII, NDUFS3, G3BP1, MYO5A, DSP, COPG2, FAM171B, STAT3, PUF60, ERGIC1, ATP2A2, ALG1, RUVBL2, MRPS7, RPP40, RAB3GAP1, ACO2, SLC25A22, DCTN1, SLC25A33, RBBP5, CPSF1, MCM3, EIF2A, LARP7, RPS24, GNPDA1, LMNB2, SUGT1, SRP68, GTPBP4, POLR1E, STOM, IKZF3, DYNC1H1, KDM3B, DDX17, RPL14, RPL12, OSTC, FHL1, EXOSC2, LRBA, AARS1, PYGB, TAF6L, NUP62, EIF4A1, SRSF3, HNRNPA1, SYNGR2, HNRNPC, DNAJB6, PGRMC2, MYO1D, EXOC3, TARS2, PSMA5, CNNM4, ACAA2, HNRNPUL2, RAB2A, GPRIN1, DDX46, TALDO1, CPSF7, NIBAN2, OAS1, ANP32A, SPTBN1, SRPRA, TMPO, PSMD10, MTDH, ABCF3, ATP2C1, SUGP2, ASPSCR1, MYO1C, EMD, RPS25, COA7, PRDX1, RPS7, TRIM25, ARPC4, SLC30A1, NHERF1, SNAP23, YWHAE, PDHA1, CSNK2A2, PRUNE1, RASAL1, SND1, ACSL3, EPB41L2, TOMM40, TRADD, NACA, CAPZB, CSNK1A1, HNRNPL, ARHGAP1, PSMD7, SIGLEC7, EXOC2, ATP2B1, TKT, PDK3, MSH2, TOM1, TPRN, RPL4, PRPS1, PSMD6, DECR2, CLPP, EXOSC7, GBF1, WASF2, PARP1, AIMP2, RPL3, GID8, STAM, CDK1, SMPD4, PDCD10, CCT8, DNAJC11, NONO, AP2S1, COPA, PRPF40A, PPM1G, COPZ1, DVL3, PTBP1, SEC23IP, DNAJA2, CCT7, RPS14, PIP4K2C, HSD17B11, GNAI2, DDX39A, ARL1, PLOD3, DSTN, NSUN5, XRCC6, LAS1L, ABCF1, EIF4A3, BCAP31, CORO1A, PRKAG1, MCM6, VAC14, TFB1M, SLC38A1, UBAP2L, POM121C, PRMT1, TAP1, PRPF4, EXOSC9, CHD4, BTF3L4, STIP1, TRAF3IP3, AAK1, PDIA6, AARSD1, HACD3, IRAK1, CDKN2AIP, EIF4H, CNOT9, PSMA2, DAZAP1, DDX49, SPCS2, RAB8A, HADHA, MCM3AP, PDXDC1, IGF2BP3, QTRT2, GDI2, SEPTIN8, FADS2, SAMD1, COPS6, OLA1, NIPSNAP2, VAPA, STK4, SURF4, PRDX2, RARS1, EIF2B1, CPSF2, POLR1A, EIF3H, SLC1A4, PSMD11, YWHAG, RPL30, SEC16A, MAP1S, NUP58, MAP2K3, STX7, ACTR1A, MAT2A, CYC1, EIF2S2, RPN1, RPS27, PSMD12, TCERG1, CAND1, CSNK2B, SRSF7, CDC42EP1, RPL7, VPS52, NNT, SSB, MPZL1, PTPN23, MYH9, ATG3, CPSF6, SRGAP2, GCDH, ILF2, ABCC4, IMMT, AKAP9, ANKS1A, MAVS, CDK11A, GATAD2B, AGO2, PPM1A, AKAP13, ILKAP, ELMO1, SNRPA, YWHAQ, PLEKHN1, RUVBL1, CSK, VDAC3, TOMM22, TMEM43, BCR, SLC4A1AP, ZNRD2, LYZ, COLGALT1, SDF2, YARS1, MCAM, SCAMP2, STX12, ADSL, TCP1, UFD1, SNX2, VAPB, LSP1, LBR, ATAD3B, SEPTIN10, MRPL1, RPL27, SMARCD2, RPS16, SCYL3, MORC2, CCNT1, HSPA1B, HEATR1, RFC2, TAGLN2, PIH1D1, AKAP8, PRPF8, SLC25A6, PPFIA1, CHMP4B, ZYX, GPRIN3, TAF9, CRNKL1, PES1, PSMD5, CLIC1, PPIP5K2, POLR2B, SEC23B, CAMSAP1, TRAPPC3, SEPTIN9, TOMM40L, MSH6, CPT1A, AP2A2, SSRP1, FUBP3, NSUN2, PFKP, CLPTM1L, GAPDH, MINDY1, RAB11FIP1, RPA1, HNRNPA3, TRAPPC9, NCLN, BAG6, TUBB4B, RABL3, POLR2H, RICTOR, PSME2, CKAP5, RRAGA, FARSA, FLOT2, SEPTIN6, ATP5F1A, ATP5PB, HSPA8, RBM27, RANBP9, RAB11FIP5, CYFIP1, FTH1, MAP4K2, AP3D1, PAXBP1, NIBAN1, ARFGEF2, RABGAP1L, PSMC5, ABCC1, MRPS23, TUBG1, PSME3, KPNB1, GOPC, SRPRB, CS, COMMD3, STXBP1, FASN, NOL11, DAD1, TRAPPC1, RBBP4, C2CD2L, MTO1, U2AF1, UBAP2, ADD3, LIMD1, HP1BP3, YWHAH, LCP1, TUBA1C, ATL3, RPL9, EDC4, DHCR7, PSMB4, DDX1, PSME1, RPL13A, DDX5, RPL18, DDX24, POLRMT, TM9SF3, NOL9, IDH3A, RANBP2, CCT5, TMOD3, RPL36AL, PGAM5, CPSF3, KIAA1217, DUSP12, RNF213, AGO3, SLC25A15, SKIC3, DOCK4, SLC25A25, PTPRA, ACOT9, PPP1CC, AKAP8L, PKM, DLAT, RAB9A, DDX42, S100A11, ARPC2, RPL35, BCAR1, WASHC4, STING1, NCAPD2, RAB27A, PSMA6, TSNAX, ROBO1, VDAC1, NDUFS1, PAICS, ESYT2, GOT2, NAP1L4, RABL6, DENND4C, PGK1, HGS, TAF5, CPD, ELOB, USP9X, IGF2R, RPL35A, LYPLA1, SNTB2, EIF1AX, ELAVL1, RPL8, PSMC3, NDRG1, SLC25A10, TSN, PPP6R1, DDX47, ARF4, POLDIP3, DUT, PLEC, TBC1D10B, VPS33A, RACK1, AGPAT5, HM13, KRAS, COPS3, KPNA4, PCCB, HSPH1, SLC25A19, EFTUD2, SPTLC1, OGA, MAPRE2, DNAJB2, PRPF19, GAPVD1, EXOSC10, PPFIBP2, BCLAF1, LARS1, ARHGEF7, HNRNPF, DECR1, TAF4, COBLL1, OSBPL11, AIMP1, RPS8, HSD17B10, HSPE1, PPP1R12A, PRRC2A, SH3GL1, LEMD3, ABCE1, SCYL2, RPL5, EPRS1, TIMM50, MCM7, RPL15, MCM4, DNAJA3, NUBPL, VPS11, GTF3C4, TTN, HNRNPM, RPS5, STRN4, BTF3, TJAP1, GCLM, HSD17B4, NUP98, SMC2, AGK, PPIA, NXF1, L2HGDH, CDK5, STOML2, CACYBP, YKT6, MRE11, ATP5PD, TPP1, IST1, PSMB2, ATP6V0D1, NUP93, DNMT1, USP10, CTR9, HAX1, HEATR5B, EBP, SBDS, RAB1B, POLR2E, IFI16, CCT2, FAM120A, DLST, MYO1E, SEL1L, EML4, FDXR, MOB4, COPS7B, AHNAK, HSPA4, UBXN4, XPO5, CAPZA2, STIM1, UBE2M, LARP1, MATR3, SMARCA4, SIN3A, PSMA7, ACAT1, PSMB5, RALBP1, PDHB, CHP1, RAE1, TFRC, TRIM28, DNAJB1, MLF2, GCN1, SLC12A7, THOC2, CBFB, H1-10, HUWE1, RPS3, TANC1, SELPLG, MEF2D, TUFM, NOP58, MON2, ALG5, ESYT1, MTHFD1L, FGFR1OP2, CLTC, DDX18, POLDIP2, GMDS, FLNA, SF3B1, PRADC1, AP2B1, CAP1, PFKL, RNMT, KHDRBS1, SLC25A40, RELA, ITGAV, TBCB, RTN3, OSGEP, SUPT16H, LDHA, ERGIC2, LSG1, MRPL38, PFDN5, CDC73, HSPA1L, CNOT12, RPS2, OPA1, NUP88, TWF2, OXCT1, MTREX, MED23, YWHAZ, ANKHD1, FAM91A1, VPS50, EIF2S1, RPL19, HACL2, DLG1, GART, PSAT1, SLC25A1, IPO7, CTSB, CALR, AP1M1, GAB1, SCFD1, SMC1A, PPP1R21, ASS1, SLC3A2, SKIC2, LTN1, VPS29, HSPBP1, SF3A3, ZW10, PACS1, GNPAT, PCID2, PTPRJ, RER1, SFXN1, PYCR3, ACOT13, ERP44, RPL32, SSR1, EZR, WDR36, ACLY, EIF2S3, PML, SBF1, SEC24A, ACTR3, ECPAS, STEAP3, OGDH, PGAM1, FIBP, TRIO, PSMD2, SNRPN, REPS1, MDH2, UBE2O, UTRN, WASHC5, TPD52L2, EIF4B, GIT1, TMEM160, THRAP3, CLPX, HNRNPH1, WIPF1, MARK2, TP53, PPP6C, ERLIN2, LETM1, RPTOR, TFIP11, ACOT8, TMEM33, EXOSC4, DCTN2, NUP188, VPS45, ATP5F1B, LILRB4, G6PD, SEPTIN7, PUM1, RPS11, PRMT5, PRPF6, ABI1, MAEA, TUBB2B, RCC2, EXOSC5, AMPD2, PDK1, TXNL1, MYL6, NSF, CCZ1, RAB3GAP2, RALY, CNOT2, SLC7A5, VAMP7, DERL1, RNH1, PSMD8, ACADVL, ETFB, DDX21, ATP6V1E1, GNA13, CABLES1, RPL31, INTS7, PTPN1, SSR4, UQCRC2, VDAC2, SMC4, SEC22B, MRPS34, EIF3F, HSPD1, KIDINS220, GRB2, EXOC4, COPE, RPL10, MCCC2, AHSA1, TRAPPC8, DDX3X, NSFL1C, ATP5PO, SLC35E1, DOCK10, GORASP2, PRDX5, ZDHHC5, AP2M1, LDHB, LYPLAL1, ARHGEF10L, TOLLIP, VPS53, PEBP1, EIF3D, KIF5B, CLNS1A, MTX2, SIRPA, COPB2, MCCC1, CCT4, RPS17, OSBPL9, PRRC1, CBR1, TTF2, ARL2, LMNA, NUDCD2, DCXR, EIF3G, TRABD, IDH1, PDS5B, ARHGAP45, SHANK2, TRAPPC10, DVL1, AAAS, NUP214, RPL7A, HNRNPH3, ARMC8, EHD1, AIFM1, EXOC5, FLOT1, RPLP1, RBMX, MRPL4, MTFP1, LSR, PKP2, PCNA, ALDOA, CHMP6, NEK9, PEX14, LENG8, TOP1, EIF3K, AFTPH, SCARB1, RANGAP1, CISD2, ACOT7, TMCC3, LARP4, RBM14, CPS1, EPS15L1, CCAR2, STAT1, STX4, LIN7C, GRWD1, KDSR, ERP29, TRIP13, SQOR, DOCK7, EIF3B, XPO7, SF3B2, GFM1, H2AC6, CARMIL1, RAB33A, MADD, CSE1L, SRM, BDH1, KPNA1, DAP3, RSL1D1, OAS2, NUFIP2, RPL26, RPL27A, OGT, DPM1, MACROH2A1, GLUD1, PRKAR2A, EMC1, RPS6KA1, GFPT1, WDR82, PRKDC, CAD, ZNF207, DARS1, RPLP2, PPP1R18, CTPS1, VCP, SPAG9, TRA2B, CSDE1, PSMB3, ARPC1B, RAB21, PDS5A, CDKAL1, APPL1, IGF1R, EXOSC1, NAPG, PARS2, IARS1, PCCA, SLC25A24, TECR, RNF113A, PRKACG, NOP56, AP2A1, DCP1A, ARHGEF1, PALD1, MRPL15, LANCL1, FPGS, RPL18A, SBF2, TAOK3, FCHO1, PSMC2, PIK3R4, GNL3, DENND4A, ARCN1, CYB5R3, CSRP1, PAK2, MYH14, NF1, WRNIP1, SMARCA2, HNRNPAB, SMCHD1, KCNQ5, SHC1, RAB6A, NTPCR, STEEP1, VARS1, MCM5, TXNRD1, ACACA, NUP155, RPL22, SFXN3, HLA-DRB1, ILF3, MYO6, EEF1D, GTF2I, C1QBP, GTF3C1, PLS3, SCAMP3, LONP1, SRRT, PRKRA, VPS51, IARS2, SEC24B, MVB12A, UQCRFS1, TRRAP, IRF4, PIGT, TSPO, PTK2B, SEC61A1, PRDX4, NRBP1, NUP153, ICAM1, TMF1, RO60, NOL6, EIF3I, ATP13A1, TRMT10C, BCAS2, RBBP7, PELP1, TRAPPC12, LSM12, ASCC3, P4HB, ORMDL2, HNRNPU, SLC30A6, NPM1, PRKAA1, XRCC5, CNP, MSTO1, TMX1, KARS1, STUB1, DRG1, TXN, GANAB, KIF1B, PSMD4, PEX11B, SNRPD2, RPS18, EMC2, PGD, DNM1L, EIF3M, PICALM, NANS, FASTKD5, APRT, GTPBP1, RAC1, ETFA, ARAF, PUS1, RFC5, USO1, UQCRC1, RPL23, EIF5B, ERAP1, PYCR2, CRKL, RBFOX2, PPP1CB, PCYT1A, CLEC16A, TBL3, ABCF2, NDUFA10, NECAP2, BLVRA, TMEM59, ADRM1, HNRNPA0, TNS3, CTTN, GTF2F2, PSMA3, COXFA4, EHBP1L1, PCBP2, SLC25A4, ACBD3, TMEM109, STXBP3, IRF2BPL, DIMT1, CCT6A, PACSIN2, SH3GLB2, H3C15, CMPK1, CAST, MAPKAP1, TES, NUBP2, LYPLA2, FARSB, HYOU1, TRAPPC4, CTBP1, TBC1D4, ARPC3, MYBBP1A, SERPINH1, TMEM126A, PUS7, ANAPC7, TAF10, SLC27A4, MAP1B, HNRNPH2, ITGB7, H1-2, AHCY, EWSR1, SNRNP200, TMX3, SPCS3, RAB5C, SCAMP1, TRUB2, PHB2, PSMD3, CAPRIN1, SNRPA1, HCLS1, MYL12A, ABHD14B, ANXA2, WDR77, EIF2B3, STK26, RASAL3, CNN2, HNRNPD, OSBPL8, NOTCH2, TAMM41, RHEB, TUBA4A, COG1, ABCD3, SF3B4, HSPB1, DDX6, DNAJA1, FN1, SF3A1, HSPA5, RPL13, ABHD3, TIMM21, RAB5B, U2SURP, GFOD1, CDYL, PRKAR1A, OSBP, STAM2, MCM2, MFF, PSMA1, TXNDC5, RPL34, RAD50, ZNF687, SUCLA2, COQ5, PCBP1, BCCIP, NAP1L1, NCKAP1, BCKDHA, FXR1, TRAPPC11, FAF2, PLEKHO2, NUDC, DIAPH1, PDIA3, TARS1, ENO1, SMAP2, CSTF1, UTP4, RPL24, EIF3E, PPP2CA, EEF1A2, STRIP1, NCKAP1L, NDUFS2, UMPS, VIPAS39, NARS1, AP3M1, HSDL2, RELCH, KIF2A, TUBB, PI4KA, CYFIP2, IMPDH2, NAPA, HSP90AB1, SHMT2, PPP2R2A, TOMM70, EARS2, CPEB4, ZCCHC8, CSNK2A1, SHTN1, EXOSC8, GSPT1, HSPA9, ANXA6, EIF3L, VBP1, MTOR, TMEM11, POLD2, PFDN2, HPDL, STX3, SMC3, IQGAP2, EIF2B4, GNB1, SET, TOX4, PELO, EIF4G2, DBT, RPS23, SNX9, CYRIB, SART3, SLC25A20, ECI1, PA2G4, GLS, EXOSC6, PTPN11, RAB35, STAT2, AGTPBP1, PLOD1, PABPC4, IQGAP1, LRRC47, COG3, SNU13, ACAP2, VASP, ARL6IP5, AKAP11, PSMC4, SFPQ, RAB14, CZIB, PCNP, DIP2B, GRPEL1, BLTP3B, EEF1B2, TBK1, PSMB1, SKIC8, CCT3, GET3, LLGL1, COPS4, INSR, PPP2R1A, BABAM1, EPB41L1, CORO7, DDB1, SLC30A5, MGST1, CDIPT, BSDC1, SLC38A5, SUCLG1, ACTL6A, STRN, GPKOW, NUP54, HSDL1, TARDBP, RTN4, MT-CO2, PSMD13, FAR1, CNOT1, CNNM3, VIM, RPS4X, SCRIB, GMPS, KPNA2, RBM10, RPS13, COPS8, PTGR3, SQSTM1, PPP1CA, ARFGEF1, RPL21, ARF1, NUDT21, ATP6V1B2, TRIP11, MVP, SNX18, UGGT1, LNPEP, RPS20, CNDP2, YBX3, SMARCA5, RPRD1B, MTM1, NUCLEOLIN, HADHB, NUP205, CASP3, LMAN1, SMARCC2, PTPN3, LASP1, TPD52, CDK6, STRAP, TTC17, EHD4, RPL10A, SLC25A5, ARHGAP4, WDR12, ISOC2, SRP54, RASA2, NELFB, EXOC8, ATAD3A, TIMM44, GEMIN5, DBNL, PHACTR4, EFHD2, MAPRE1, PSPC1, SAMM50, FOXK1, PRPSAP1, PRPSAP2, U2AF2, H4C1, ATP5F1C, INTS1, MRPL3, USP7, RPP30, BNIP2, PRKAR1B, XAB2, TMEM97, CD74, AP3B1, RFC4, CUL4A, ALYREF, TBC1D5, SEH1L, BICD2, CYTH1, MTHFD2, AFG3L2, CASK, NCBP2AS2, FCHO2, SPTAN1, EEF1A1, TCOF1, EDC3, SLC25A46, RPL28, BABAM2
